Paper: PMC12800231
Gene lists read by software from the paper's tables and supplementary files (Rummagene). Names were converted to human gene symbols, whatever the organism studied; row order is not kept.

Column: 41598_2025_31042_MOESM4_ESM.docx-0-E2F_Member
Genes (7): E2F1, E2F2, E2F3, E2F4, E2F5, E2F7, E2F8

Column: 41598_2025_31042_MOESM5_ESM.xlsx-KMsurvival_OS_result_E2F-Gene; 41598_2025_31042_MOESM5_ESM.xlsx-KMsurvival_DFS_result_E2F-Gene; 41598_2025_31042_MOESM5_ESM.xlsx-KMsurvival_DSS_result_E2F-Gene; 41598_2025_31042_MOESM5_ESM.xlsx-KMsurvival_PFS_result_E2F-Gene; 41598_2025_31042_MOESM6_ESM.xlsx-drugCor_E2Fs-Gene
Genes (8): E2F1, E2F2, E2F3, E2F4, E2F5, E2F6, E2F7, E2F8
